Source: Rummagene, which extracts columns of genes from supplementary tables. Genes are given as human symbols even where the study used another organism, and not in the table's order.

Genes (182): ABCC3, ABCC6, ADAM8, ADGRF5, AKR1C3, AMOT, AMT, ANAPC4, ANKRD2, ANKRD36C, ANKRD53, ANO8, ANXA6, AP2A2, ARHGAP42, ARID1B, ARL1, ARPC5L, BAIAP2L1, BANP, BDH1, BIN1, BMP5, BRD1, C8orf34, CADM1, CASK, CCDC149, CCDC7, CCDC93, CCZ1B, CDH9, CENPX, CEP41, CFAP100, CFAP61, CFAP69, CHRDL2, CIMAP1C, CISD2, CLCNKB, CLEC16A, CLXN, CNOT3, CNTNAP5, COL6A1, CPNE2, CPZ, CYLC1, DCAF4L2, DDX11, DDX60L, DENND6B, DNAH6, DNAJC21, DNMT3B, DPY19L2, DYNC2H1, DYSF, EBF2, EEFSEC, EIF3F, EPHA6, EPHB4, ESRP2, FAM20C, FCGR1A, FHL1, FLG2, FN1, FRG1, GLI1, GLI3, GLI4, GOLGA6B, GOLGA6L22, GOLM1, GPRC5B, GRIA1, GRIN1, GRM1, HCFC1, HRNR, IFT74, IL5RA, ITGAX, KDR, KIF26B, KIF4B, KIR2DL3, KLF6, KLK10, KRAS, KRT6A, KRTAP5-6, LCE2D, LHX2, LOC102724197, LTF, MACF1, MAPK13, MARVELD2, MCC, MED16, METTL2A, MGAT5B, MICB, MPDZ, MUC16, MUC4, MYO18B, NBEAL1, NBPF1, NDUFV2, NMI, NOS3, NOXRED1, NSF, OR14C36, OR4A16, OR8G5, OR9A4, P2RX2, PFKP, PIK3C2B, PLCH2, POLR2J, POTEJ, PPRC1, PRAMEF18, PSG3, PYM1, RBKS, RFX5, ROPN1B, RUNX1, RYR1, S100A12, SAFB, SCRIB, SGCD, SLC1A1, SLC25A10, SLC27A1, SMPD2, SNED1, SNTG1, SPEG, SPTA1, SSH1, STK32B, STRIP1, STX4, SULT1A1, SULT1A2, SYT1, SYT13, TCFL5, TMC1, TMEM232, TMPRSS13, TMPRSS9, TP53, TPM2, TPSD1, TRDN, TRIM64B, TSHR, TTC23L, TTLL5, UBXN2B, UPK3B, USP6, VCF1, VCX3B, VWF, YAF2, ZDHHC11, ZFAT, ZFYVE16, ZNF347, ZNF763
Column: MOL2-12-1296-s002.xlsx-mutect_annovar_analysis_hg19_mu-Gene_refGene
Caption: resulting in 320 high‐confidence somatic point mutations, including 83 exonic mutations (Methods and Table **S1**)  Table S1. Somatic point mutations  Click here for additional data file

Paper: PMC6068348
